Paper: PMC10999680
Source: Rummagene, which extracts columns of genes from supplementary tables. Genes are given as human symbols even where the study used another organism, and not in the table's order.

Column: fnins-18-1277626.nxml-Table_1-Unnamed_0; Data_Sheet_1.pdf-1-Unnamed_0
Genes (9): IL6, TREM2, CCR6, CD36, C3AR1, CX3CR1, CX3CL1, AIF1, CD3E
